Paper: PMC11062917 (part 1 of 2)
Gene lists read by software from the paper's tables and supplementary files (Rummagene). Names were converted to human gene symbols, whatever the organism studied; row order is not kept.

Column: 41586_2024_7305_MOESM3_ESM.xlsx-Supplementary_Data_1-Unnamed_1
Genes (1941): LIG4, HAS2, CPSF4, RHOBTB3, ABL1, AKAP12, ZBTB17, GDNF, PTPN22, HORMAD2, PPP1CC, RSRP1, HECTD2, TUBGCP5, FAM107B, SPICE1, RREB1, RUNX1T1, CARD10, WDR74, ARHGEF10L, SLC9A7, METRN, SMARCA5, MN1, SNX2, TESK2, C1GALT1, PHAX, AP3S1, SNX29, F2RL2, SDCBP2, B3GNT5, LRRC8C, AZIN1, RALBP1, SYK, VGLL4, CDC7, KLHL1, FAM204A, ASAP1, EIF4E3, SASS6, KLHL7, PPP1R11, WNT2, BAHCC1, HFM1, JAK3, COL6A6, SLC38A10, HAO1, GMDS, EVI2A, DENND3, BTG4, MED9, SERP2, TMEM131L, ANXA2, SGSM2, SMC5, IRF4, RPH3AL, MYL9, RPL21, ISG20, SECISBP2, SAXO1, PSMG2, TLE3, STEAP3, ENTREP1, PROK2, WDHD1, ZWINT, CD74, VPS13D, HAS3, APEX1, TOP1, GPC1, CGA, SCUBE1, DEXI, OPRD1, USP45, EMX2, RRBP1, SRP19, LASP1, MGLL, TLR5, CALR3, RFK, ZNF143, BIRC5, RTF2, TBC1D8, PPME1, DOCK8, ALKBH5, FARP1, MAD2L1, CBX5, KRTCAP3, ZNF608, FZD1, SLC39A2, BBOX1, ATP9A, IER2, STAT3, PET100, SEC22A, INPP4A, MRPL28, NASP, CREB1, PIEZO1, CACNB3, TBC1D17, LTBP2, ARMC10, NSUN2, NDE1, LYRM2, CBX4, SIPA1L3, EML1, PTPRB, CAMLG, RCL1, WDR38, EIF5A, ATP5MF, CFAP100, REEP2, DUSP4, SELENOI, YES1, DSEL, RASD1, TRIM23, SRGAP3, MAST4, VCPKMT, PYURF, ADK, RAI14, ARRDC1, PTPN12, EPG5, SENP1, NRG1, ALDH7A1, WWP1, CDH2, BBS12, DRC11, ZEB2, C1S, RIPOR1, ZNF703, TUBB4A, MAP7D1, PLCG1, ACVR2B, RBMS2, MLLT10, RTN3, LAYN, WDR25, GXYLT1, ST6GAL2, INO80C, RCN1, POLR2E, ZFP36L2, ETNK2, GPX4, WDR11, EIF3E, STPG4, DOK6, CCT8L2, CD164, MIDEAS, ANXA4, MRM2, GTF3C2, WEE2, MMP28, SMCO4, TNFRSF1B, TTC7B, ADAM9, WNT16, FNTB, DDX50, CAD, NXNL2, LRRN1, DLC1, DPT, TMEM47, LTBP3, ACTA2, IFT81, BHLHE40, FUT8, DACT2, PEA15, FARSA, CMIP, SIPA1, FSCN2, SHROOM2, RTEL1, KANK1, DNAJC7, SON, SIX1, OSR1, NDRG2, CCDC50, REST, SMURF2, JAM3, RPS13, PPP1R1B, DCAF5, ETNPPL, IER3, SOCS3, COL19A1, AKIP1, VPS37B, C5, SRSF6, BOD1, TNFRSF25, ASAP2, LAMA2, ZBTB1, RANBP17, ARID5A, HABP4, EXOSC10, IKBKB, RPS3A, IRF1, DISP1, CADM2, PRKCH, HEG1, HDAC4, DAD1, TRIM35, RPL26L1, EPHX3, MED27, PIP5K1B, POP1, EBAG9, GJA10, LGSN, IDH2, HIC2, NXPH3, CCDC51, TCF7L2, COL6A3, ARHGEF7, ANKRD46, POLE4, AMN, PCGF2, MEP1B, MXRA5, SAC3D1, CYTIP, CHAMP1, GGA2, FZD6, PTPRJ, PPP1R3F, SMIM23, NYNRIN, HADHB, HS6ST1, SEMA5B, TM2D1, ARFGEF2, UBALD1, CDKN1A, SOX11, CIB1, CERKL, TBC1D1, LLGL1, MAPK14, EDEM1, SLC8A1, HNRNPA1, LITAF, USP4, CHST7, GCNT1, COMMD3, COQ3, ATP5F1B, GTF2I, PREB, KIRREL1, VWCE, FLOT1, KLHL15, MKLN1, FGF10, ARL6IP5, TENT5C, CEMIP2, FNIP2, DAAM1, INTS3, PTP4A3, CRTC3, OTUB1, FAM131B, HEBP2, NECAB3, ID2, ERGIC3, EBF3, NAALADL2, FOSL1, ARID5B, STEAP1, CNTFR, CDK17, ACOXL, BNC2, RNF216, MRPS31, VCAM1, FKBP5, UBE2L3, PRKCD, CEP170B, EML6, UBE2F, C2CD2, MGAT4A, C1QTNF6, LMO4, PATL1, SNRNP25, DDAH2, TM7SF2, BMPR1B, HMCN1, FOXP4, POGLUT3, RAB28, MAP3K6, GKAP1, PAQR7, SEMA4B, CD47, VPS4B, SYNM, SUMO1, DOCK9, SCARB1, SRSF3, CLPTM1, SCPEP1, NPAS2, ARID3A, PTPRU, MAMLD1, ADAMTSL1, PGGT1B, MRPS2, CRABP1, PAK5, LMNB1, KCNN2, SHISA2, BAG2, BOLA2B, URI1, ADGRG2, BOP1, FTSJ1, GULP1, CNTRL, IL1R1, ARID1A, RXFP1, HEXIM2, HDAC9, GRIPAP1, TBC1D5, BTBD2, INTS5, APOC4, COG7, PRRC2B, IL6, LMAN1, ARAP1, PHLDA3, WAPL, CAMSAP1, LGALS7, DBF4B, ONECUT2, EMD, TMEM61, FTL, FZD4, CCDC137, SHROOM4, EIF2AK1, FAM131A, CHST13, PRR13, THAP4, FOXK1, MNT, TSHZ3, ALX3, RARS2, B9D1, INPP4B, UTP15, KCNS2, OSTN, MAGI3, ATP8B1, ARRB1, AIDA, GM2A, GRIA1, TMEM260, STARD3NL, E2F1, EXTL3, TSPAN33, RPS20, FAM171B, ADAMTSL4, PHKA1, VPS4A, TMEM53, LCA5L, SPNS1, ECE1, MUC13, PRRT2, ATP10A, SLX4IP, CADM1, ASPN, FADS2, PYROXD2, SHCBP1, TSEN2, FGFR3, HELB, NPDC1, TCF7, CARD11, PYDC1, CCDC89, BOK, NANOS1, TBX1, LYN, TMTC2, XAB2, CNOT2, ENTPD1, AP1G1, TCTN2, ETAA1, POC1B, EML3, SSX2IP, TRMT13, CHCHD3, EXOSC9, SMC3, VDAC1, PHF10, GPR153, LRTM1, TTPAL, MALSU1, C1QTNF3, KLHL42, SEC16A, PTHLH, CKS2, NOG, THADA, MAPK3, MFAP4, ECM1, PIGK, ACTB, APLP1, EIF2B3, CABLES2, ATOH7, PPP2R2C, TTLL5, CREB3L2, TPI1, SERINC3, RBMX, GLIPR2, INPP5E, CA5B, SUB1, COL15A1, GPSM2, PYGB, HRC, ADCY5, VIPR1, LARP4B, DTX4, APP, ANKRD39, CSNK1E, DYRK2, TULP2, SLC30A4, SPATA32, LEO1, PLPP3, PHKA2, ATG7, PHF21A, EDEM3, FCSK, TENT5B, CHST3, ADAMTS12, FAIM, SKA1, KAT2B, SUSD6, SDR16C5, RGMA, MEN1, TLL2, BCOR, LFNG, PLCL2, TP53I13, LMNB2, ZRSR2, MGP, GREM1, KLHDC8B, ATP1B1, DBF4, RAD52, CD276, VPS39, NUF2, RNF4, CDC20B, RGCC, TPST1, ACKR4, FOXN3, GPD1L, PPP1R13L, ASXL3, BMP3, KIAA0232, RITA1, SETD2, TEX11, USP34, ASB8, PTPRG, ENDOD1, TNRC18, RAB42, ELMO1, DOCK10, KIF27, CHRNA1, ROM1, KRAS, AP2A1, KANSL2, IL12A, FAM13A, ATP6V1E1, PPCS, ACY1, TBX18, LMX1B, SEM1, CNOT8, TMEM17, RASGRP1, AKNA, RCOR1, ZNF503, XYLT2, PAM16, TXNDC11, SLC45A1, DENND2A, KPNA1, SNRK, HP1BP3, HIF3A, CRISPLD1, FAM114A2, GNG12, CCT5, RNF168, TMSB4X, SNX24, FNBP4, USP32, ZNF652, SMAD5, HACD4, SNW1, RAB33B, S100G, TIPARP, GPATCH2, TNXB, ECHDC1, TNK2, ZNF362, CRCP, CDCA7L, MAFF, GASK1B, TBX6, SLC35A2, FGFR2, PGPEP1, ANOS1, HOXA4, KLC3, SRGAP1, MPRIP, THAP7, CCN4, BIN1, SREBF1, FANK1, UBOX5, HINT3, GNAI2, CDK14, TRMT5, USP3, UBR5, ZNF513, VAPA, CLTB, MRPL45, LATS2, COTL1, PLXND1, SLC12A2, PLCB4, FBP2, SPSB2, SEC24A, PPP1R15B, KLHL3, LIMA1, PIGM, RBPJ, REPS2, PPP1R3E, ADAM12, ECM2, STXBP4, PSMB7, NOL10, SPAG1, CCDC136, TNFRSF1A, GTPBP10, PAGR1, PNKP, QRFP, DONSON, ARFRP1, SKAP2, FGF18, MAP1B, PKNOX1, SERP1, RCOR2, EDAR, SH3PXD2B, PTGER4, INHBC, RPUSD3, RBM25, ZNF367, TMEM165, ADAMTS2, SOX9, ITFG1, SH3PXD2A, RHOC, BACH2, DTWD1, GBGT1, XYLT1, MPPE1, TMEM141, SERTAD3, SLC29A1, CDC27, TNRC6A, AIP, ARHGAP23, THAP12, ASH2L, METTL26, TRAF7, TEX2, MYH11, TMED8, GTPBP2, IGF2BP1, RGSL1, ACOT7, BEND5, BRMS1L, XPOT, CCDC106, MMD, SLC7A6, LEPROT, DACT1, CELSR1, LSR, B3GALT4, CPAP, HOMER3, PLAG1, SKP1, USP46, TSEN15, SRRM1, TRIM36, RHNO1, ZNRF2, PABPN1, KCTD11, GSPT1, SPI1, ZNF593, P3H3, SEMA4D, INPP5F, B3GNT2, NEMP2, OTUD7B, TCF15, NSD3, CEP250, TUSC2, MAPKBP1, SNF8, DYNLT3, BCL6, STAU2, CD82, PCYT2, DIP2B, TCEANC2, EMSY, ACE2, ST8SIA1, TENM4, CACNA1G, KLHL25, MRTFA, PHLPP1, FAM185A, MLYCD, DMC1, RTN4IP1, CLYBL, PITPNB, SCFD2, OTULINL, CCND3, ROR2, SLC25A16, KLHL23, DPY30, NGF, CUL4A, NENF, IRX1, CDC42EP4, TRIO, UBL3, DAP, SMAD6, HIF1A, DCUN1D5, GNAT1, TXNL1, BCL2, SCAMP1, IL6ST, IQGAP2, DIAPH2, TRAM2, MINAR2, HSPBP1, SCARA3, GSAP, IFRD2, CCSAP, MCMDC2, FAM193B, EIF4G3, FZD10, CLCN4, NFIX, MRPL18, CREBRF, TRMT61A, UMPS, NFKB1, CACNA2D2, PDS5A, SACK1D, VGLL3, SUCLG2, ESAM, HGF, TMCC1, NADK, TRIB2, MRPL2, CNMD, HOXB2, KIF20A, WFDC1, SNX4, PRKX, PDE7A, EPDR1, KCNG3, RASGRF2, EZR, FBXL18, TRMU, PTPN4, TRIM28, AARSD1, PDLIM7, ZNF775, ACSBG2, COPZ2, NFIA, EIF4G2, RAPGEF6, RARG, KIF26A, TMEM9, NAA40, CENPP, DCAF8, U2AF1L4, SEMA5A, DSN1, MYO9B, SLC2A12, KIAA0319L, RASSF8, REV1, C2CD3, NICN1, STX8, FAM219B, SPON2, KYNU, VRK1, ST6GALNAC3, CKAP5, KAT6B, ACAA2, SAMD4A, GID8, HNRNPA0, PRELID3B, SNCAIP, MIPEP, CCN6, PPIL2, FBXL7, HIF1AN, UBE2B, RFX8, RAB30, ARPC1A, COPB2, RGS11, TTC23L, LYRM4, CD93, MPDZ, RUFY1, NEDD4L, NUDT5, PRSS12, MAPRE2, FAM110A, MEIS2, SLIT3, PCTP, BORCS5, MSL3, NAT9, RALB, RPL35, AGO1, CFAP206, MVP, NCMAP, AXIN1, ZNF512, HNRNPUL2, PRICKLE3, RUBCNL, PTPN11, PHLDB1, GHRH, PDZRN3, CILK1, ETV4, UBE2Q1, CCN2, HOMER2, COL23A1, PRRC2A, MYO9A, DGKZ, TIMELESS, KALRN, KLF12, PHF13, VPS8, SH3BP2, OLFML2A, AGO4, SPOP, MAGI1, CACUL1, WDR73, GLIS1, SETBP1, CXCL13, NCDN, TTYH3, PDE2A, NDUFS6, CDK19, DYM, METTL22, ZNF532, TRMT1L, BAZ2A, CELF2, FOXQ1, SEMA3D, SSBP4, CCDC68, TBK1, CNN3, SERPINE2, ATP5PO, RHBDL3, WWTR1, ZNF148, CREM, JUN, MPHOSPH8, BCORL1, DOT1L, CWC25, CLRN3, LAMC3, TMEM200C, KCNE3, MB21D2, RASGEF1B, TOR1AIP1, LRRC18, PDCD2, SPOPL, NR1H3, SGSM3, PDLIM5, MYCBP2, ZNF672, HMGN2, FBXW11, TRABD2B, CD36, PAWR, MYO18B, CHD7, COL26A1, SLC27A3, IFT80, RASIP1, CDC42SE1, THSD4, DERL1, TMEM267, ARPP19, SPEN, MAP10, NDUFB4, SDF2L1, SMC1A, NDEL1, RALA, ARHGAP26, PACS1, IPO13, RASGRP2, TPK1, ERGIC1, CBFA2T2, ZHX2, MIF4GD, UCK2, IRF2, WDR44, ZNF740, ACTBL2, GATB, OXLD1, AUH, DR1, GPM6B, ANKRD12, SEH1L, FRMD1, COASY, SIX2, HERC1, MAP4K2, ZMYM2, TMED7, CALM1, CERS6, AMELX, TRAPPC13, SP3, PLPBP, CDH7, KIF14, COL10A1, VMA21, POLR1E, ABI3BP, TNNT1, GYG2, CBX8, HSPA14, PPM1H, RARRES2, OXR1, TSPAN9, JADE2, RCN3, YAE1, TUT7, NT5C2, NFIB, ESR1, ARSB, STK3, GUCY1A1, WNT5A, KCTD7, TAF15, GPR146, TSPAN11, NDUFA10, NTAQ1, ALPK2, SCGB1A1, LYSMD4, TM9SF3, MRPS18A, MCHR1, TMEM115, MYL3, POLD4, PNN, C1R, SLC7A1, DLL4, ISYNA1, RAB39B, DCAF15, SYNJ2, ZNF592, PROX1, MND1, FBXO48, FRMD3, PECAM1, PARD6G, LUM, FSTL1, ESCO1, BMPER, TGIF1, PFN2, POC1A, HMBS, DLG5, HSD17B4, CEP57, PLRG1, RAI2, CLIP4, POU2F1, LARGE2, DENND4B, POPDC2, RNF32, ZBTB39, C1QTNF2, GREB1L, HRH2, IAH1, ATP10B, PRDM6, DNAH7, RP2, ZGPAT, CCDC85C, ZCCHC24, SLC7A8, RFT1, NDUFV2, UBA52, PPP2R1B, SPEF1, AAAS, PEX26, CSNK1D, FARP2, OTULIN, ABHD3, ZNHIT6, VEZT, RBM17, FLRT2, SPRY1, DYNLL2, SPRY2, DIO3, RPS6KA1, NDUFA9, PCSK1, SSBP3, SNRNP48, DHRS7, UBE2J1, IPCEF1, MYF6, DESI1, ANKDD1B, ARF3, LNX1, CACNA2D3, ING1, NTMT2, PLS3, HMGCR, SNAPC5, JAZF1, CCDC92, CAGE1, EIF4EBP1, RWDD3, RAB3IL1, PSMA1, KAT7, MACO1, CCDC71L, CLCF1, ERCC6L2, RHBDD1, OPA3, CBLN2, DCAF7, METTL17, UTS2R, NFE2L3, PRPSAP2, MAP4K4, CHAC1, ORMDL3, YTHDC2, SGK1, RIOX2, COPS3, CBLN3, MEGF11, ALS2, PKD1, MCM5, ZMAT2, MRPL12, INSIG2, NPNT, HMGA2, CERS5, TNS3, CRK, CEBPB, MGMT, SOCS5, RPL18, FASTKD5, ZC3H4, TNC, NR2F1, MTA2, TULP3, FEM1C, THOC2, ROR1, CAPN12, LARP1, SPIDR, PIP4K2A, NAF1, HYI, GAL3ST3, SLC4A11, ZDHHC20, ATF3, NUP107, PUS7, LTB4R2, VLDLR, SLC6A15, TMEM179B, DBN1, TEKT5, MEF2A, CEBPA, PPP3R1, TCF4, TMEM254, RALGDS, ACHE, MLH1, ST7, RAD51B, SNED1, LOXL2, AR, FABP6, CGGBP1, DNAAF5, THRAP3, GRHL2, CD248, CPEB4, SLA, GALNT2, TNFAIP3, BAX, MED21, GIMD1, AHNAK, CBY1, CIART, SLC10A7, PRKG1, DYSF, ITGB3, PEX7, SCMH1, KANSL1, NPEPL1, PPM1F, WDR45B, JMJD1C, RAB8B, INA, NT5C3A, ARRDC3, KIRREL3, SPC24, SORBS3, PLD1, OPA1, FAH, BAG4, AEN, EPHB1, ATXN2L, RBM12B, RPS21, SYNPO, MSRA, GLRB, TMEM256, ZNF341, ARMC9, ANGPTL2, PTPRF, FAM168B, SMIM13, RNASEH2B, NDUFB2, HMGXB4, NRP2, MIEF2, NUMB, CARMIL1, ERLIN1, DOCK6, SAP30L, PTPRE, BUB1, GXYLT2, CCDC42, WNT10B, STAG1, PLEKHM1, CPZ, PDK4, KSR1, PTCH1, PARD3B, FHDC1, LMO2, DMXL1, HOXC13, GEMIN2, C1QL1, AP3D1, OSBPL1A, NFE2L2, WNT11, P4HA2, FAT1, COMMD10, CFAP45, SPIRE1, PCDH15, ARID2, BMP7, UBE2U, MRPL33, PPP2R5A, NUBP1, NSMCE2, SOCS2, RGS14, CALHM6, HYAL2, CCDC121, LPP, ITPKB, GPX1, LGI4, RAB13, LSM10, INO80, NRG3, SLC2A1, NTAN1, GADD45B, IFT57, NAV1, JTB, SLC35F5, CRACD, PTDSS1, MAP2K3, IL34, TBX2, TRMT61B, ZFYVE27, PRICKLE2, INSIG1, DDX17, AKT1, SNN, MAPKAPK3, RWDD2A, CRYZL1, LRIG1, SHOX, MTSS2, CBFA2T3, LCLAT1, MXI1, ZBTB4, UTRN, DUSP1, RRAD, PITX1, PYCR1, HIC1, SOX15, GSTM3, ANKRA2, FUNDC1, MMP2, AGAP1, SLITRK5, RIOX1, SDHAF4, COL1A2, NHS, TMEM123, GRIK2, PPP2CA, PLCB1, MET, VPS51, ZNF366, HNRNPM, MBIP, GEM, MAML3, TNFAIP8, ZDHHC23, KCNK2, MICU1, ITPRID2, VRK3, ATP6V0B, SMAD7, NATD1, HMG20A, EMP2, AHSA1, NFATC2, WDR5, SBK2, SNAPC1, PWWP2A, METTL8, CD55, ANKRD50, NOCT, RIN3, ABCA1, FRMD4B, ACTN1, CNNM3, AKAP13, MRPS33, SLC35D2, COL12A1, TWIST2, KPNA5, OLFM1, LMNA, TLE1, ATXN7L1, HIP1, VPS72, ANGPTL1, PTPN2, MANSC1, CTIF, PACSIN2, BCAS3, TGFB3, GSS, PHF8, ZBTB7C, MLF1, SATB2, FANCC, DMGDH, UPK2, NFATC2IP, AFF3, WDR76, CCNH, BIRC6, SPECC1, STK10, TTC7A, LRRC1, SCX, SLC35D4, LIF, SOAT1, ADAMTS18, SLC20A2, REEP5, FRZB, ACAN, NIBAN1, NTF3, TOMM7, ARHGAP28, MEOX2, ADCY9, LRP4, SERGEF, TMEM14A, STS, WNT5B, EIF2S2, MKRN1, MARVELD1, MYZAP, NR3C1, PLEKHG1, SFXN1, PGM5, TRIM71, MAD1L1, LZTS3, UBAC2, GOT1, SSH2, PRR35, ADAMTSL3, DDX10, SDR42E2, NEURL1B, APC, CYRIA, POLR2I, MOCS3, PLPP5, NUDT12, ZC3H7A, ADRB2, SIK1, PMVK, DIXDC1, NIPAL2, SLC25A21, TMEM132C, MDFIC2, TSPAN2, SAP30, TJP1, NHSL1, ZFP36L1, GRK4, DHDH, VSIG10, PJA2, OTUD5, CPE, CASP3, FNIP1, BTG1, DHX15, HIGD1B, HHIPL1, YTHDF2, ZNF609, TMEM250, NCOR2, MAN2A1, CRTC1, NEUROG1, RAPH1, LAP3, SRSF10, PSMD5, RALGAPA1, EAF2, NR2F2, RUNX3, OST4, ITGB4, FAM124A, PFKFB3, ESYT2, CAMK2B, TMEM14C, GLUL, SNX25, FASN, RRN3, IRF2BP2, MID1IP1, TSPAN18, MID1, GPX8, RALGAPA2, FLNB, AHRR, MIS18A, SIX4, PLOD3, NFIC, KMT2C, CEBPD, ZNF395, COQ10B, GPR137C, GNAL, CDC25B, PRIMPOL, ACCS, MBNL1, OGG1, CHD9, CHRAC1, EIF4H, MANBA, BBC3, IQCE, CDC50A, ACER2, SERPINH1, RPAP2, CLASP2, RBBP6, GRIN2A, SMOX, NTRK2, ATP9B, ETV1, SETDB1, ZNF462, SNX14, CAPNS2, PLEKHB2, CRY1, NELFA, HCN4, SH2B3, CSK, CHPT1, CCDC18, VIM, CDK16, EMP1, RAB43, BAMBI, KCNJ3, ALX4, RRP7A, GARNL3, TARS1, COL3A1, EXT1, KATNBL1, ARHGDIG, CCBE1, USP20, DUSP6, SOCS1, DAB2, RUNX2, SYDE2, CASTOR1, PLAA, TCF7L1, EXOC6B, VEGFC, CREG2, RAI1, GFPT1, COL25A1, TCF20, NT5M, BCL6B, CPO, XKR6, EVA1A, EDRF1, ZFHX2, PTPMT1, PTPN5, MCAM, WDR91, RSPO1, SLC2A3, PSMB8, GPAT4, UGP2, PCGF3, MAP3K4, FAM20A, VPS18, SVEP1, SP7, PLPP6, LMCD1, SCD, PGRMC2, FOXA3, TUFT1, SH3TC2, EXOC3, TAF3, TATDN2, RPS27L, ZXDC, MPZL3, CREB5, FLII, WWC2, SEMA6A, TRAF3, CMSS1, QTMAN, ACVRL1, RELL1, AS3MT, PAPSS2, PDS5B, PLPP1, BICC1, JADE3, SACK1A, CASZ1, TBC1D10A, AEBP2, NOTCH1, FAP, FAM110C, TRERF1, NDRG4, GAS1, SYVN1, FSCN1, APH1A, TROAP, PTP4A1, MRPS27, ADPRH, ZFHX4, NRM, PPP1R16B, BNIP1, TGFBR2, DIS3, ALG3, TMEM184B, PRDX6, AGA, CNKSR2, COL5A1, XPNPEP1, FOXP2, LIN37, GLI2, LIX1, RXRG, CKB, CREBL2, SIVA1, SLC2A4RG, TMEM212, NUDT4, TMEM132A, GBE1, BCL11B, KCNH4, TEX29, TBL1XR1, JARID2, SKI, TREX1, FBXL4, LDLRAD4, PLXDC2, B3GALNT1, FAM20C, CREB3L4, PSMD12, CLK4, RXRA, VAMP4, ABHD13, SSPN, ARSI, TWF2, CLIC1, CPSF4L, DCN, CPQ, DNAJA2, ZMIZ1, RALY, KLHL21, NPR3, GPHB5, C5AR1, MTURN, NEK6, EFNB1, TFPI, LYPLAL1, PLEKHA1, SACK1G, IRAK3, PQBP1, TGIF2, PDXDC1, RSPH3, KBTBD11, LRP2BP, NMRK1, RARS1, INKA1, FAM169A, SESN1, STK24, EHMT1, TMEM54, RIGI, ZHX3, SMURF1, SGCE, EDA2R, TWIST1, PPP1R3C, ARGLU1, KIF26B, SPOCK1, TNPO3, DECR2, SLC6A6, PELO, SPOCD1, KIAA1191, RPGR, FMOD, DDX54, TRAPPC6B, PBX1, DENND4C, RNF34, GAS7, ABHD17B, NAPG, HK2, PPIF, LGR5, RPL10, NMNAT2, ADAMTS15, GIPC2, EIF4G1, MTMR12, RRM2, RFX5, ETV6, SH3BP4, CAP2, PPP1R12A, TTC28, P3H2, POMGNT2, PBX2, SLC39A1, DHX29, EPSTI1, LPAR4, CPOX, HERC3, PIR, SLC4A4, ISOC1, NDUFA8, AXIN2, ZYX, CHMP4B, EBF1, GSK3B, KHDRBS1, ISM2, PDZD2, GPT2, RTN4, WDFY2, SHB, AFTPH, FGF20, TMEM70, MICALL2, SHKBP1, ARF6, THBS2, DPYSL3, TCEANC, ABCC1, PCGF5, TICAM2, MAP9, LONRF2, KLHL26, AHCTF1, ZNF423, CCDC28A, MOSPD2, NRDE2, RGS3, INPPL1, PPM1A, PSD3, IMPA2, SH3RF3, CHD6

Column: 41586_2024_7305_MOESM4_ESM.xlsx-Supplementary_Data_2-Unnamed_1
Genes (1926): PPIL1, CHRND, ANGPT2, ACP3, MYF5, MRPS12, SERPINI1, BCL2, SPTB, FGF13, DCLK2, ADAMTS1, LPAR5, ANO1, FGF7, SKIC8, KREMEN1, TCF4, CHODL, SVIL, SKP1, SH3PXD2B, MTCH2, EIF4A1, NGFR, SIM2, EMB, SNRPD3, TMEM242, ROMO1, MTCL3, GPR87, ZFHX3, HOXA10, SPIDR, EPGN, ALDH1A2, TTYH1, PRDX4, LRRC8C, CRLF1, KLHL40, DOP1A, CERKL, CHST9, B2M, TCEA1, NDUFV2, CDK4, GADD45GIP1, THEM6, DNAI3, HOXB8, PRKRA, FNDC5, PROM1, TYR, PTPRR, GRHPR, GJD4, HOXA2, TBX3, RBMS3, HACD1, ITGB1, ANOS1, CUEDC1, TNXB, ERCC8, TMEM200A, ITPRID2, BTF3, BCORL1, TNRC6C, TMEM186, ALK, CEP162, WDR27, ATP6V1B2, MEGF10, PRDX5, TNFAIP2, ADAMTSL4, COLGALT2, SLITRK4, LRRC18, ARSJ, ADGRB3, TRIO, SULT2B1, LYVE1, METTL24, RBBP9, GRIA2, KIF26B, ZDHHC3, REEP3, NIPAL2, MXRA8, AKAP13, IKZF4, TSPAN9, CLMP, JPH2, HMGN1, MYLK4, FBN3, CACNA1E, TMEM132C, HEBP2, PSMD10, RASSF4, ARHGAP22, CROCC, CCL19, RBM41, BUB1, FGF11, KIRREL3, HOXD8, CNTN4, DCAF6, RAB38, ACVR2B, XRCC5, SERPINB10, RFX3, SFMBT2, SSR3, PBX1, RRAGD, LAMA4, MIDN, ALDH2, ABR, SH3KBP1, EFNA1, MYL1, SULF1, SGCB, GSAP, SCRIB, SPON1, ISM2, CAPG, ASIC4, ST8SIA2, C5, PRKG1, NES, HUNK, MRPS18B, ITGBL1, TG, PYROXD2, TMED1, SOX13, FGF18, DLC1, ANTXRL, CFAP44, BMP8A, FZD6, YWHAB, TIPE3, STK4, ITGA4, COL9A3, EGFLAM, MIMS2, ATP1A2, OVOL2, YWHAG, ADM, GPRIN2, PKNOX2, CAMK2B, CFAP91, KIAA1755, LARGE2, TET1, TMEM256, AGT, NUBP2, IRX4, PLPBP, IL20RA, PCDH20, SV2B, FREM1, DCX, EPCAM, EPPK1, TMEM219, ERICH5, ADGRL3, PSMA4, AGAP3, ARPC5L, POU2F3, EPB41L2, GDF10, CPPED1, MAP2, UBA3, PSMA7, PROX1, GABRB2, SETD1B, SACS, DCTN6, CGNL1, SOX11, LDHA, FILIP1, ARHGAP29, PAQR5, SLC22A4, STARD6, TMEM179B, EPHX1, DEPDC1B, SLC66A3, PEBP4, C1QTNF3, VIPR2, S100A16, PSME2, GPM6B, SORBS1, ACHE, PCDH9, GNG11, RNASEK, DPY19L3, ZNF804A, ARHGAP17, DUSP6, TNK2, GADD45G, C1QTNF2, ARPC3, GINM1, UNC45B, EEF2KMT, STK24, SLC11A2, CD59, DCHS1, GJC1, SRGAP3, GRAMD1B, FAM163B, FNDC1, LAMB1, TEX26, NDP, SLC10A7, IVD, F3, RNF2, FHL5, ART1, SYNGR1, RGS10, TGFB2, SGCA, APELA, FOXP2, FERMT1, PLPP6, TMCO5A, WIF1, IGFBP4, CXADR, CST6, SLC36A4, WIPF2, SLC25A14, GALNT12, SLC37A3, RPL18, RXFP1, NXT2, NKD2, SPIN1, CSRP1, GUCY1A1, OSTF1, SYTL4, COL14A1, AFF3, CIC, KLHL13, ARHGEF25, DIPK1C, PHF21A, C1QBP, SRL, PPTC7, RPIA, FXYD3, CASK, MYOM2, SLC35E3, HHIP, EPS8, CDC42EP3, ATP6V1C1, KCNK2, ATP2A2, AKAP4, RELT, SLITRK5, MED11, NUDT19, SRD5A1, ARID5A, SCAF8, CDC42EP4, ASS1, ATP2C2, PIN4, NOSTRIN, CACNA2D2, CPZ, MRPL50, DNAJB6, PI16, TNC, WDR44, SDHC, PLEKHG1, IRF2, CEP55, KCTD7, NDRG1, TRIM69, PHF10, GLIS2, CD276, NFIC, NEGR1, TRIL, MYO1B, HDAC4, BGN, KDR, LBH, BASP1, HAPLN3, FBXO7, VAMP8, TXNRD1, CDC42, VASH2, TNFRSF21, EIF4E2, PRDM2, TTLL7, SRPK2, WFDC1, ECSCR, SATB1, KIT, PARM1, KDM6A, BIN1, MYOG, PNPLA3, CISD1, VDAC1, ITGA5, SMO, HOXD4, MAP1LC3C, MAP3K13, HMBOX1, ACTR3, OXLD1, WDFY4, BARX1, S100PBP, ANAPC15, NRIP3, NFKBIA, OLFML2A, TRPM7, MYOM3, POFUT1, HOXA11, TTC27, EIF3I, SERBP1, IRS4, PTPRS, ITPR1, TMEM38A, THBD, DTNA, WNT6, PSMC3, SDHAF2, POLR2J, NPR3, AFAP1L2, PRTFDC1, GREM1, CILK1, SLC39A2, KDM4C, SHROOM4, DCTD, DMPK, LRRTM1, PLXNA3, GPC1, VGLL2, SMIM1, CAVIN4, MAGI3, DOCK8, CACNA2D3, KRT12, SLC29A4, C7, PLAUR, STOML2, ITGA8, SLC7A3, PSMB8, SYNE3, PPFIA2, SMOC1, TNNI1, HES4, BRINP3, AQP4, FSD1, NIF3L1, SUGP2, COL23A1, IQGAP2, CLSTN1, MYBPH, SPOCK1, DTD2, FAF1, PITX2, NIT2, PKIG, ZNF282, KCTD11, PARVA, CPAMD8, GLRX3, ETNK2, FADS3, FREM2, SLC2A4, FGF20, BARX2, ZCWPW2, ELL2, UXT, ST3GAL1, ATPSCKMT, USE1, NTN3, RCOR3, SPTLC3, ACKR4, KCTD16, CNTN1, DUSP14, ENTPD3, CNPY1, MTSS2, ENOPH1, CNTNAP5, ZFHX4, HRC, XIRP2, TSPAN12, XIRP1, TRAF4, NTRK3, ZNF469, KCNE4, ACOT8, FBXO9, INPP5E, NOP16, NDST4, MRPL16, ASB15, PCGF6, TIMP4, DIXDC1, PCDH10, CD320, SOX15, OSR1, CACNA2D1, GNG5, CHTF8, DBN1, TNS2, LITAF, HS3ST5, PTPRZ1, ANK2, METTL17, WNT4, TLCD1, ADGRA3, SNRPA1, LAMP3, EFEMP1, CDK3, S100A8, RTN3, MMP17, KCTD6, RASL12, PODNL1, CEP170, JRK, GFRA2, PRDX1, SLC16A14, POC5, GAD1, GRIA3, PPP2R3B, MLXIP, TAC1, USP32, NPNT, LAMTOR5, CCL21, ATP2B4, SELENBP1, ZNF608, SCN8A, PSMF1, MGAT5, SGF29, HCN1, TRAF3IP3, CTNNA3, CD93, ZBTB18, CEP68, NRARP, HS6ST2, SNTB2, TARS1, DAPL1, LRP1B, KCNK3, DENND2A, KDM6B, CLDN11, DPT, ANKRD46, NEK7, RERE, CD9, COMMD2, ABL1, ENOX1, RAPSN, DRAM2, RAB6B, MLN, SAMD4A, OARD1, SAMD12, NKAIN4, MAP7D1, CDCA3, CPNE2, IRS2, MCUB, PTCHD1, MSRB2, MAP7D2, SNX3, TBX5, CLIP3, XYLT1, PRIM2, ASH1L, UBA52, DMKN, KDM5A, MCC, ITGA2, THYN1, HGF, RNPEP, ZC3H12A, TEX264, SUMF2, NDUFS8, PSMA6, CSPG4, MEF2C, SNU13, MMP28, HNRNPA3, ITGA9, MAPK8IP1, DST, TOGARAM1, MEMO1, PDE3A, MED28, EPHB4, TMEM258, NTRK1, MICOS10, TMEM234, ACER1, RFC3, LYPD6B, TPBG, MOB1B, AVIL, TMEM102, PLEK2, ETV4, ATRAID, RNF19A, AP1S1, SPG21, GPC5, UCHL1, GAS6, NHSL2, RPS13, ARHGAP28, STARD9, RBMX2, CHRNA5, NUP210, MPDZ, ERC2, NCKAP5L, MTA3, BCL2L15, CHRNB1, ITGA6, ACAT2, ECD, MSC, RAB11FIP4, ANKRD40, NACAD, THSD7A, TMED8, BNC1, EDARADD, PKIA, DKK2, ARHGEF3, SEPTIN5, MCF2L, CTBP2, ACAD8, PDE4C, VGLL1, SMYD1, NPL, SEPTIN6, SDC3, TCF7L1, HHLA2, KCNK13, SLC7A1, CNDP2, DISC1, PALM2AKAP2, CXCL16, TSC22D1, ADARB2, HPDL, A4GALT, CDH19, CHD9, ASCL4, FAM89A, DHRS3, DCP2, ATOX1, SLA, PLB1, DHTKD1, CTNND2, DOK7, SIX2, PIRT, FNDC3B, NANS, TMEM265, BAALC, HEY1, EDN1, ADAMTS6, RPP40, ALKBH6, BAHCC1, MSX1, HOXA1, GRB14, TTC7B, LPL, TUBB2B, COL2A1, TTC32, LAMA2, ERAP1, DCPS, IL1R2, MYOD1, MSLN, DENND5A, CHURC1, NUDT21, AK5, HOXA4, SPTBN1, SEMA6D, SLC51A, DNAJC25, TMEM205, FAT2, PDE1C, SAT2, VSTM2A, CCDC102A, SNTA1, ZFYVE16, ATRNL1, MDFI, TENM3, PSAT1, EYA2, ALYREF, AGAP1, RUSC2, PIKFYVE, FRMD3, ENPP2, CDKN1B, PPP1CA, TMEM91, MRPS26, KAZALD1, TGFB3, NBEA, CHN2, B3GLCT, P4HTM, PTN, PSMD8, MOB3A, NANOS1, OLFML3, TXNL1, TMSB10, PAMR1, PLGRKT, MRPL10, SPOCD1, EPHA3, DDAH1, TLE1, PDZRN3, SOX6, TMEM88, ZBTB10, NSMF, SYNPO, HMGA2, SPATS2L, CALML4, NUDT7, OPHN1, CHRNG, GABRA1, TMCO1, DENND5B, PRR14L, RNASEH1, RPL4, DSC1, ERFE, C2CD2, EBF3, NUDT6, MRPS35, WNT11, TSPAN31, CLDN1, PRKAA2, NDUFB7, VSIG10, WBP1, TNNT2, SIX4, PMEL, ORMDL2, GCNT1, DNLZ, FMO2, AKIP1, SHISAL1, CXCR2, TSPAN11, DACH1, PGM5, SCN3B, HNRNPLL, S1PR5, KCTD1, IL15RA, HMCN1, MAPK4, UIMC1, PPEF1, CMTM7, MBP, EMID1, CA12, SMAGP, KCTD8, KREMEN2, MYO1D, KRT20, NACA, PEX7, NTRK2, SMARCD3, SEPSECS, ABTB3, COL20A1, MRPL42, NDFIP2, NTNG1, CASTOR2, F11R, PTPRO, LMX1B, SMYD3, ALG14, TMEM107, NMT2, FAM13B, UBE2T, TK1, ACADL, G0S2, COMMD1, TFAP2C, ABCA5, PIP4K2B, DTX1, CRISPLD1, ZNF704, ERBIN, ARHGAP6, RNF125, SPP1, NIPSNAP3A, RTCA, PKN1, TMEM229A, PTK7, INO80D, RNF181, IFNGR2, HOXC8, TNFRSF19, PGAP2, TMEM192, BOC, SPINT2, RIDA, CASS4, AKT3, SEMA3C, SNX18, LARP4B, PSMB7, LPIN2, TRIM15, VMA21, MEDAG, PTPRT, TMEM243, ADRA1D, FAM174B, BMP7, CNMD, CNTLN, PKHD1L1, COL6A6, TK2, DCT, CGA, F2RL2, CIAO2A, CAPN3, BCL7A, P2RY2, MPC1, LYPD6, BMP3, IHO1, COBL, BLTP3B, HEG1, SCTR, TRIM63, NEB, CRB3, CALB1, SLC6A3, GALNT17, PLPP3, SIX1, TMEM138, CDS1, SLC50A1, GPR45, ABRA, IRF1, PTH1R, TAFA2, CCER2, CCDC34, AK1, HYCC1, RCBTB1, PLCD3, ST3GAL6, NXPH1, RPS28, GLO1, PTHLH, CACNG1, MAU2, REEP4, MYPN, MAF, ZNF703, GLB1, GRIN2A, EGFL6, DYNLL1, NEK2, NDUFAF2, SFRP1, TSHZ1, SVEP1, EYA1, NSUN3, BPIFC, TRIM55, HS2ST1, NPB, PSMB3, ARL4D, OCA2, PYCR3, DOLK, JPH1, KIAA1549, TBC1D9, TAF1A, PPP3CB, LRP6, RASSF8, MAMDC2, HIGD2A, PRSS23, TFAP2E, TCF12, SCG3, IGDCC3, OPTN, CD248, LGALS8, ADAM10, HJV, UBE2C, CDC20B, CBLN2, HERC3, MTCL2, KIAA0408, LSM7, RALA, DDX39A, RGMB, ACE2, EMILIN1, FZD10, SDE2, LAMB2, PITX1, LNP1, NCSTN, LRRC63, PXDNL, NAV3, ALKAL2, PDGFRA, TNS1, DAPK1, ZBTB5, EEF1D, CADM1, ECE2, SLC66A1, PRRT2, ECHDC1, TTLL8, WASF1, RNF114, MLST8, CBFB, S100B, ETV5, HAND2, PSMD6, DOK6, GCFC2, TIMP3, ALG5, RIPK4, AFP, RTN4, PRR11, GABBR2, POLR2I, CABLES1, PTGES3L, APOBEC2, PRDM6, MYOCD, AP3S1, ADPRHL1, PAX7, TSHR, DBNL, BLNK, ASAP2, VPS25, RBP1, SYNPO2L, TMPRSS11A, UBE2D3, BPHL, MMP15, DOCK11, TST, ADAMTS17, DDAH2, SLC23A2, SNAI2, CDK14, PLEKHA2, DSN1, PPA2, CTNNA2, CLDN25, EMC7, CCDC136, TACC3, GLIPR2, SENP8, SLC16A7, NMRK2, TGFBR1, YJEFN3, PFN1, MYO18B, GULP1, IL17RD, PLCE1, ACTN2, NFATC4, ABAT, MYBPC3, MCTS1, RAB8A, EIF3K, OLFML2B, CIAO2B, ANKRD49, LTBP4, AFF2, KIAA2012, CAPN5, THOC6, ASCL2, SUDS3, GCSH, CEP85L, RHNO1, TKTL1, GJA4, GLP1R, HSPD1, TMTC2, COPS6, KCNJ2, INPP1, FITM1, MTHFR, B4GALT5, TBX22, LANCL1, DLEU7, MPDU1, DHX9, PERP, KLHL23, SOX14, NUDT5, MEX3B, ESRRG, IGSF3, CSNK2A1, SESN3, MRPL22, HOXA3, MGAT4C, KCNA2, CHST3, MAPK13, STC1, CDH8, REL, MTCL1, ARHGAP24, KRT84, ZSCAN2, USP10, FGF2, OSTC, PPIA, BORCS8, LMCD1, FAM149A, PAM16, PTPDC1, PXDN, KDM2B, PRR16, ANGPTL1, SLC66A2, KPNA4, CACNB1, RPL29, IMP3, IGDCC4, ANKRD42, TADA2A, ADCY5, PLVAP, PRKAG1, DCUN1D4, RYR1, ST7, RAD23B, ECH1, CASP7, SEMA5B, MUC20, KIF5C, TRPM1, GALNT14, SPRED1, HCFC1R1, MIEN1, FGFRL1, KRT19, CCT8, CTIF, ZNF106, HTR2A, PRKAR1B, ABI3BP, SLC35F1, HSPB2, PABPN1, CCL20, SRSF10, HOXB9, SDC2, TNS3, CCP110, CHST2, TMEM59L, PARPBP, PPP1R14A, XDH, SPSB4, CTBS, GAS2, ZNF207, SP4, SLC19A3, TRIB2, GALNT3, ARPP21, VPS28, TBX2, HECW2, GJA5, ST3GAL4, GATA3, TBC1D19, CNPY2, RGS4, CENPU, ASB5, FUT8, TMEM139, LCP1, SLC18B1, SCD5, STAB2, FHL2, DEGS1, PSMA5, WWP1, ENTPD2, S100A6, MND1, ALX1, ATP5MC3, SLC24A5, MYH10, SYNPO2, KIFBP, PLCL2, TP53BP1, IL11RA, ASB13, NLGN4X, CADM2, PPP2R2D, CREG1, MEIS2, RSPH14, TMEM14A, RUBCNL, RAMP1, FYB1, GDNF, EPHA7, JAM2, SLC22A3, TES, SHISA2, CRYBB2, TNNC1, SORCS1, PGS1, AGL, FRZB, SHC4, ISL1, SOD3, FIS1, CDK5RAP1, ANGPT1, GZMA, F5, SDHB, LIFR, IER5, KLHL41, CSMD3, COL27A1, HOXD10, PLEKHA4, EMX2, GNPTG, PDGFRB, CISD2, LHFPL2, COL21A1, NRP2, WNT5A, SLC25A48, EYA4, P2RX5, COQ2, UBD, CACNA1S, COL22A1, ESYT1, TOM1L1, LGR6, IL16, WDR4, GYG2, HMMR, TSHZ3, POSTN, GAP43, IGSF10, ST6GALNAC4, ARHGEF40, ARHGEF2, SULF2, CTSC, FAM193B, TBX18, HOXA7, ZNF618, EIF5, ARHGAP19, ADAMTS7, EHBP1L1, SLITRK1, CHRM2, ZYX, NFIA, SCUBE2, ITGA11, ISYNA1, CILP, HHAT, RFX1, KIAA0319L, UBL4A, JAM3, CHCHD3, TMEM53, COL25A1, ZEB1, POLR2G, RPS15, DNAI1, IL17D, GPX3, TDRP, TTBK2, CLIC1, KRTCAP3, DKK4, GPR143, EDF1, RRAD, FGL1, LRRN1, PGM2L1, OAZ1, DCDC2B, JADE2, LTBP1, CRMP1, VPS13B, CNTN5, CMKLR1, KALRN, PDCD5, ADIRF, ENTR1, TMEM141, NCOR1, RAB2A, NCAM1, TPM1, NDUFB2, CFAP58, CDON, KNSTRN, REEP2, SPRY1, NFATC1, XKRX, SLIT2, POU3F3, CACNA1C, POGK, RHOC, CDH15, CISD3, NTM, ANKRD28, NR4A1, PDZD11, PLCXD3, IGFBP5, TMTC4, TRIM72, RPS12, CCDC141, LGALS7, SH3PXD2A, ASIP, GEM, FBLN2, CMC2, PDPN, TXNDC17, SYNJ2BP, DIPK1B, GINS4, MEIS1, SPRYD4, GAMT, PIEZO2, DMRT2, PCNX1, VWF, KANK2, STT3A, EXOSC1, LGR5, SOS1, C1QL4, SSR4, SERPINB11, FBXO22, HEXB, PLLP, MAPKAPK2, TATDN3, MLLT3, EML1, ENTPD1, THBS4, HOMER2, IRX6, CNBP, MINAR1, BMP4, SGIP1, TAF12, TM4SF1, PKIB, MFN2, SLITRK3, STAC3, GUCY1B1, SLC25A39, C4BPB, PALLD, CRYAA, ATP2B3, CHRNA1, LIMA1, CHMP2A, TRPC4, STBD1, PCBP4, LPAR4, DMTN, RBM24, EFNA2, IQSEC1, AEBP2, L3MBTL4, FSD1L, BCAR1, ESM1, MMP11, FLT4, FUT9, ERH, URGCP, IL17REL, ADCY2, WDR83OS, FAM171A1, TRMT112, SYN2, SKAP2, FRMD1, MYOF, TMEFF2, PAXIP1, ATP7A, WNT5B, PHPT1, UGDH, FBLN7, GREM2, COQ10A, FLRT3, MYO16, GATB, MYH11, MDM4, GAPDH, PTBP2, ADD1, MMP27, RIPOR2, SPRY4, U2AF2, DSG1, CNKSR2, KIF21A, ADAMTS15, HOXB2, ATP6V1F, NEXMIF, RAB9A, GRTP1, NUTF2, NUDT4, CAV3, ALPK2, ZNF629, RELN, TMEFF1, FGL2, CTNNAL1, PPARG, MBLAC2, SFTPC, CACNA1H, DRC9, RAN, SCFD2, USP36, PISD, TMEM147, LMOD3, FGF9, LRRC3B, CCNE1, FBF1, CKS1B, ZNF462, PM20D2, PTTG1, FAT4, NXPH3, ZMIZ1, PRKCB, METAP1, SERF2, ALPK3, SYNGR3, UPK2, CSGALNACT1, RBM43, FBLN5, CTDNEP1, DICER1, EIF1AX, REEP1, ATXN10, GGH, UBE2L3, DGAT2, USP48, CAMK2A, LRRC39, PLP2, STING1, ADAMTS13, INKA2, EFCAB9, CEBPD, COPS9, TMOD1, ACTR10, NRXN1, SLITRK2, ANTXR1, ATP6V0D2, HAVCR2, CD36, PRUNE2, SLC61A1, NDUFB8, HOXA9, APOM, SMAD3, CDK5R1, TENM2, GTPBP10, WNT16, SLC35F6, PTPRG, TGM2, PPP1R26, KIRREL1, SNRPD2, DENND1B, OSBPL6, YBX3, STC2, CIMIP4, DTD1, CMC4, NKD1, PI15, ESR1, ENPEP, PAX1, CUTC, MEF2D, CASP6, VASN, PDGFD, MPP7, SELENOW, ELAPOR1, SSUH2, DTNBP1, SOSTDC1, PROKR1, HSPB6, MYOM1, CALCRL, AKAP11, MRPS23, SSTR4, SRGAP1, DPCD, PKDCC, TTN, MTG1, TBX15, SYNE1, PRRX1, CPT1C, HIVEP1, RNF44, IL13RA1, PGF, TPST1, TSPO, ACOT7, AMT, CDH4, PGLS, HAS2, MRPL35, DCAF17, PLP1, VWA2, GNAI1, ETV1, SYCE2, EMP2, SPRY2, SOX8, PIK3R1, STMN2, NSMCE4A, CREB5, SLC5A7, SLC22A31, BLOC1S4, PTGES, GNAQ, EPHA4, CAMK2D, PSMB10, PPM1H, AKT1, TSPAN5, SRF, DPYD, POPDC1, TNIK, SFTPB, BNC2, FCHSD1, ARPC2, CPA3, SMARCE1, CAV2, FHL1, MYMK, QSER1, SCARA3, EFNB3, DDRGK1, ABCD3, UBE2QL1, RFX8, AK4, ALDH1A3, INPPL1, DHCR7, NRCAM, PAQR3, LAMTOR2, PDIA5, RPL28, RGS3, LIPT2, CCN4, PHLPP1, TTLL6, SEMA3G, DESI2, SLC45A3, DYRK2, UFC1, GET3, KIAA0040, PDK3, FXR2, MLANA, ZCCHC24, KLHDC8B, EFNA3, KRTCAP2, ZWINT, CLIP2, PUDP, ACSF2, PTCH2, NTF3, ATG12, IDO2, DISP1, LMO4, FLT3, MPRIP, PHTF2, TMEM204, HOXB7, KHDRBS2, PCMT1, ARHGEF17, KITLG, GOLIM4, GMPR, COL12A1, TIMM21, ELOVL2, TENM4, GLUL, PRR13, NUDT3, PSME1, NEXN, ADAM33, RBFOX2, ATP2A1, MFSD1, LRRC4C, ZNF436, AP1M2, FGD3, HOXC9, PLCL1, MAP1A, AIG1, TOX3, FYRD1, ZNF423, CLDN14, EDN2, MPP2, RAB11FIP2, RPS11, FERMT2, NUPR1, DKK1, UNC5C, CNPY4, ABITRAM, GFRA1, PLSCR3, FAM234A, CCDC120, FIBIN, RPH3AL, MAP1B, MYH6, TRAF3IP2, SLC25A29, PBXIP1, HMGN3, LRRTM2, GLIS3, PLEKHH2, ADI1, ZDHHC24, COL24A1, AP1S3, SLC39A6, RAB27A, NRDC, ZC3H14, MINPP1, ADGRL1, BBOX1, ADCY6, DIP2C, KIF1C, SEMA3A, JADE1, JSRP1, RALBP1, RECK, LURAP1L, NETO2, SLCO1C1, LRRTM3, FAM171A2, EHBP1, DPEP1, HOXD3, HSPB1, TMEM182, WNT10B, HTR1B, WNT9A, TNFSF15, SEMA3D, PSD3, TLL2, SNRPC, CAP2, PFKM, HOXA6, RNF128, IRX5, RGS2, SORCS2, XXYLT1, RCBTB2, COL9A1, HSPA12B, POLG, RCAN2, DES, TRIM59, ITGA1, GOLGA7, MUSK, LRTM1, ITGA7, NRBP2, PSMG3, SRRD, NMRK1, SMARCA2, SLC24A3, TRIM54, COPS8, HDAC3, BPNT2, MSRA, SYNM, GPR148, CDC42BPA, DTX3L, ACVRL1, KIF5A, CPXM2, KLF10, FGFR4, CACNA1G, GGCT, CMTM5, MAP7, SETBP1, PHLDB2, ZNF593, SCG5, LIMS2, REEP6, CCNB1, CSNK2A2, GJC2, SRPX2, TRAK1, CBX2, NFE2L2, FLNC, ORAI1, WNT10A, SLMAP, SYNC, HES2, GPNMB, VSNL1, HDGFL3, TBC1D1, MRPL55, NDUFA11, IGF2, TMEM238, CHSY1, HIF3A, PRDX6, PCGF2, IRX2, PPA1, FAM110B, FYN, YBX1, EDEM1, RBBP7, PMCH, PPFIA4, NOP10, POLR2F, CD55, CA10, SAPCD2, PGAM5, MRPS17, NDUFB9, UBE3D, AVEN
